Paper: PMC7431658
Gene lists read by software from the paper's tables and supplementary files (Rummagene). Names were converted to human gene symbols, whatever the organism studied; row order is not kept.

Column: fbioe-08-00955.nxml--Abbreviation
Caption: OFT (Hildreth et al., 2008; Sizarov et al., 2012). We refer the reader to **Table 1**  Full description of genes namesMIXL1KDRMESP1ISL1TBX5NKX2.5GATA4SMARCD3BX18
Genes (8): GATA4 ISL1 KDR MESP1 MIXL1 NKX2-5 SMARCD3 TBX5
